Source: Rummagene, which extracts columns of genes from supplementary tables. Genes are given as human symbols even where the study used another organism, and not in the table's order.

Genes (23): APOB, DERL2, EMC1, EMC2, EMC3, EMC4, EMC6, HSPA13, MAGT1, MMGT1, OST4, PRKRA, RPN2, RRBP1, SEC61B, SSR2, SSR3, SSR4, STT3A, STT3B, SYVN1, UBE2G2, UBE2J1
Column: mbo004173397st1.docx-0-ID

Paper: PMC5516256
